Paper: PMC9013094
Gene lists read by software from the paper's tables and supplementary files (Rummagene). Names were converted to human gene symbols, whatever the organism studied; row order is not kept.

Column: 12986_2022_Article_663.nxml--Gene
Caption: to the manufacturer’s instructions. Gene expression was analysed using the Rotor-Gene Real-Time Analysis Software 6.**1**  All primers for RT-PCR assayMuRF1ReverseMAFbxPOMCAgRPCARTNPYghrelinGHS-R1αMUC2ZO-1β-actinGAPDH
Genes (7): NPY POMC GAPDH MUC2 CARTPT FBXO32 TJP1
